Paper: PMC11214316
Gene lists read by software from the paper's tables and supplementary files (Rummagene). Names were converted to human gene symbols, whatever the organism studied; row order is not kept.

Column: mmc1.xlsx-TABLE_S1-Supplementary_Table_1_Feature_genes_for_three_different_algorithms
Genes (14): CHAT TRPV4 PLCG2 CNR1 KCNMA1 GSTM1 AGT CYP19A1 SHH GDF15 PPARGC1A CD36 HAMP SERPINE1

Column: mmc1.xlsx-TABLE_S1-Unnamed_1
Genes (20): GLA PPARGC1A SHH CHAT SNAP25 TRPV4 MMP1 PLCG2 PGR GDF15 CNR1 AGT MMP3 KCNMA1 IGF1 CD36 SERPINE1 CYP19A1 CDKN2A KL

Column: mmc1.xlsx-TABLE_S1-Unnamed_2
Genes (28): CXCL8 IL1A IL17A MAPK3 CSF3 ALB TIMP1 AGT CRP CD44 IL1B IGF1 CD4 BCL2 IL10 MMP3 LEP CSF2 IL2 SPP1 CSF1 FGF2 MMP9 MMP1 HMOX1 SERPINE1 CCL5 MYC
